Source: Rummagene, which extracts columns of genes from supplementary tables. Genes are given as human symbols even where the study used another organism, and not in the table's order.

Genes (937): IGF2, KIFC3, MTNR1B, SLC6A3, MYL2, KNG1, FBXO32, NR1D2, OPN4, PPARG, STAC3, FGFR1, POMC, SIAH1, OBSCN, BCAR1, ARHGEF25, RORB, NGF, MYL12B, SYP, SIX6, RBPJ, YBX3, AR, MGST3, SEMA4D, WNT7A, TAL1, PER3, GHRL, TMPO, UNC45B, GFAP, CYP4F3, NOS1, PPP5C, AKAP6, ETV4, NMS, EZH2, MYCBP2, IFRD1, CASP3, TNPO2, HMOX1, ANK2, GLI2, SLC13A2, ASCL1, CASP9, ID3, NR3C2, CRYAB, ERN1, FEM1A, FOXJ3, ANGPT1, CCKAR, CALCA, CYP1B1, CHRM4, ITGA9, CRX, KDM5A, USP2, AKIRIN2, SOD1, SLC22A6, AGTR2, LARP6, TFE3, IGFBP1, GRB10, IL17A, GPCPD1, STMN1, CAMK2A, DACH1, DHH, LEF1, RB1, DTX1, NFYB, PPP1CC, CBX3, NR2F1, KCNJ1, CX3CR1, RAP1A, CCND3, MYOF, SIRT1, MYMK, EN1, HCFC1, SIK2, HES6, TCF3, ITGA5, SPP1, SCN1A, CASP2, RAB11A, P2RX7, GLI1, NUDT6, ATXN2, RUNX1, TCF4, GUCA1A, BHLHE40, CERT1, SREBF1, HMGCR, SPON2, IGFBP7, TMUB1, DCN, SP3, HIF1A, RAI1, KAT2B, SKI, SRRD, MB, SP7, HTR7, NPY2R, ASH2L, CACNA1D, PENK, CYP19A1, CTSS, MYBPC2, TGFB1, EGLN3, OPHN1, PTPRN2, FMO5, PTF1A, KDM6A, ENO3, UCN, CDK9, NOC3L, TYMS, NONO, FKRP, RAB35, VANGL2, ABCB4, KMT5B, ZBTB18, GSTP1, RAB3A, TNF, ABL1, ZIC1, PTEN, BCL2, NOCT, MSI1, GPX4, BMP2, ADA, MAPK14, WEE1, BMPER, DOCK5, HDAC11, IL1B, NPY4R, CUL3, NPAS2, MAPK12, YWHAZ, GAS2, CSNK2B, NCOR1, HSP90B1, INHBA, RGS11, UNC45A, TLN1, GJA1, RSPO3, TOP2A, NQO1, SLC10A1, GSTZ1, ATF6, EIF4EBP1, ADCYAP1R1, CRH, SMAD5, ACVR1, MEN1, KHSRP, RACK1, MEGF10, CDK4, TSC22D3, TIPIN, MAP2K1, GNB1, CES1, CDH15, MCHR1, SNAP25, VCAM1, GCG, ESRRA, MYOD1, PTCH1, SVIL, LUC7L, RELA, GNAQ, TF, TSHZ3, TLE2, ASMT, PAX7, FOXD3, GUSB, GLYAT, SMAD7, APOBEC2, MC3R, FLOT1, MAPK1, YAF2, FDXR, ELAVL4, RGS9BP, CTNNB1, TBX1, S100B, GGPS1, IRS1, ASIC2, PLD1, WNT4, MYLK2, RPS6KB1, TGFA, ATP5F1B, RCVRN, IL6, RUNX2, TH, PRKAA1, SENP2, WNT3A, CBR1, FYN, PROKR2, NRL, CCDC80, KPNA2, KITLG, PPARD, SGTA, CHST11, NOTCH1, DVL1, NPY1R, PRKCZ, NCOA2, MAGOHB, UGT2B7, NPPA, EMD, DICER1, IL10, COPS8, FDX1, PER1, TAF3, JAG1, CAMK2D, CDC6, GNAZ, ABCC2, CALB1, HDAC5, METTL8, GNAT1, SNW1, ITPR1, CYP21A2, PHB2, NRIP1, SMYD1, KCNN1, PRKCA, ASB15, DVL2, RHO, ORM1, CDC42, BHLHE41, E2F4, DCXR, TAC1, TP73, TBX6, GSK3A, FBXL3, NFIX, WNK1, CIITA, PLPP7, CIRBP, SOX6, PRRX1, DPYD, RAF1, RBM24, IGFBP3, OPRM1, POU4F2, DLL4, DOCK1, APP, ICAM1, PLG, SMN1, USF1, RELB, SOS1, CDK2, RHEB, PPARA, PYGM, SLC6A6, HDAC1, REST, DDC, FN1, CH25H, FBXO40, EP300, GSTM1, PRKN, PRDM1, MTTP, CAND2, MAP3K5, HEY1, GHR, SETD3, CARM1, AQP4, CNR1, COPS5, SETD7, SPARC, CASP7, BMP1, SMYD3, FSTL1, VIPR2, CEBPB, GATA6, DDX5, HMGA2, NF1, OTX2, ARRB1, MMP23B, CDON, ITGB1, GDF11, SERPINE1, ILK, SLC5A5, DYRK1B, HSF1, CMKLR1, MGST1, NOS2, PPY, PRKCB, RANBP9, TRAF7, SFRP2, VEGFA, MYBBP1A, PRICKLE1, OGT, HSPB1, CLK2, ZFP64, ASB11, ITPR3, RBM4, VIP, WAS, HIRA, STIM1, GSTM2, NCOA6, SALL3, MAPK7, NGFR, TXNRD1, NEUROG1, HSPA1A, ARHGAP5, STAU1, RAB7A, BNIP2, ESR1, STAT3, ITGB3, FOSL2, FGF2, HTR4, SLC6A4, RBFOX1, LAMP2, IGFBP5, GPER1, SIRT3, UPF1, CHRM2, FGF10, CRB2, NCOA3, CDH11, IGF1R, HNRNPH1, ADCYAP1, CYB5A, TRPC1, MTPN, DRD5, TUBA1B, MDM2, SP1, GH1, RXRA, WNT10B, XDH, CHGA, GJD2, ATP13A1, RPS6KA2, PER2, RPS6KA5, PITX2, MAPK8, CSNK1E, FGFR4, MTOR, FGF5, POR, MAPK11, DET1, CREB1, NFIL3, MBNL3, FHL1, FOXO1, LIN28A, ENO1, PTGS2, SMPD2, BDNF, EDN1, DRD4, SIX1, DMD, JAK2, GNRH1, CSF3, ERG, SKP2, KDM8, SDC3, NR3C1, F2, RAC2, IL15RA, NTRK3, NOTCH2, MGST2, JARID2, ZNF148, RPS6KA3, PROC, BMAL2, HDAC4, IKBKG, WNT5B, USP8, AGRN, EYA2, CAVIN4, PPARGC1B, RLBP1, MFN2, CCND1, NAMPT, SIRT5, CAV3, NOTCH3, MET, WNT6, CYP1A1, HEY2, SRC, EHMT2, MAF, PON1, ARF1, ETV7, COP1, NCOA1, TMOD4, PTK2, ROCK2, HEXIM1, P2RX2, CEBPD, PAXIP1, TRIM63, NEU1, ARX, CYB5R3, DNMT1, TP53, NDRG2, FMO3, ERBB3, CAPN1, RCAN1, AKIRIN1, ACE, ACVR2B, SNCB, AKR1A1, JDP2, HSPB2, ADRA2C, KLHL40, PCSK1N, WNT5A, EYA1, NRG1, SHH, MED1, MAP2K6, WNT11, DCX, SMAD9, CYP2A6, CD164, ELF3, TERT, ALDOA, ARNT, CDH2, SOX17, CRABP2, CLOCK, ACY1, SOX8, VCAN, RPTOR, MAPK3, EHMT1, ADAM17, PRKCQ, PCK2, LEMD3, BMP4, VGLL2, EGR1, CDH1, SMAD1, CDH4, NEUROD1, GLI3, BMAL1, UBE2H, CCNE1, PPARGC1A, CD4, FRZB, PRKG2, ODC1, CHUK, DIO2, HMGA1, IFT88, INPPL1, FOS, NR2E3, ATP1A2, CSNK1A1, MAFB, AGT, NCAM1, NEUROD2, CEBPA, ALOX12, FXR1, WNT8A, RPL6, MYO1B, APOA4, FOXC1, PRDM16, UBE4B, MED12, SLC2A1, CENPF, TMOD1, CCNA2, PLAU, TRIM55, JUNB, UBD, IKBKB, FHL3, TEF, MYOG, ZEB1, CDKN2A, NES, KCNIP3, HGF, HDAC3, SLC2A3, MRC1, RRAS2, PRPH2, LBX1, RALGDS, HCRT, CAMK1, MED13, SRF, IFT25, GHRH, CNMD, ABRA, IFT56, MBNL1, NT5C2, ADRB3, ISL1, SMAD3, OTX1, CA2, KISS1, PRKAA2, IGFBP2, DES, PAX3, OLFML3, DLL1, WFIKKN2, CAP2, KDR, HRH2, RABAC1, TCF21, TCF12, KMT2A, EYA3, GSTT1, PDPK1, RORA, ZNF652, HIF1AN, ID2, NACA, CAT, MBD4, SMARCA4, CXCL14, ANGPT2, ZFP36L1, DCLK1, ADIPOQ, CYP8B1, ZFHX3, INSM1, ORAI1, CALR, KDM1A, CHD2, MAOA, POPDC2, MYF5, LEP, MSTN, PARL, SLC9A1, NR1D1, FGF6, FGF8, PTN, EPO, SLIT2, ING2, NKX2-5, CFLAR, CACNA1S, GATA4, KLHL31, NANOG, FGF21, PAPPA, CTSC, HSP90AA1, FGF4, COL11A2, CELF2, CHRM3, CRY1, PSEN1, MFGE8, AMFR, ITGA6, PPP3R1, BMP7, PPP2R1A, PRNP, FOSB, SMARCD3, KMT2E, FXR2, KCNA5, HRH1, PTGS1, BHLHA15, TTR, GUCA1B, EGFR, PAX6, FLNC, PLAT, JAK1, PRDX3, MEOX1, RGS16, XBP1, HDAC6, SULT1A1, MYB, REN, KPNA1, MARCKS, THRAP3, PRL, MEF2A, AMPH, INS, EPHX1, NEO1, FOXO3, RAC1, PTPN11, SMO, RBM38, WNT1, FGF1, FERMT2, ACTN4, JUN, ADRB1, UGT1A1, DUSP1, THBS1, SLC5A1, BGN, TTN, NR2F2, PRKCI, SOCS1, NR1I2, ARHGAP1, CAPN3, XPA, PRKD2, THTPA, CXCR4, HAS2, DRD3, MYF6, RRAS, MEF2C, CRY2, CCN2, RYBP, OPN3, S1PR2, B4GALT7, AOX1, CASP8, HMGN2, ACHE, CES3, PROK2, DRD2, HNF4A, RORC, INSR, BAX, TACR1, DACH2, PRKAG3, PIAS4, E2F1, LAMA2, CELF1, ABCB1, CDKN1B, PRMT5, NMU, WASL, DKK1, GNB5, AXIN1, DRD1, SOX9, CAST, ARF6, TRIM54, YY1, IRX1, UTRN, ROBO2, CARD9, CDK5, PPIH, ITGA3, UPF3B, F7, LGALS1, B4GALNT2, BIN3, CXCL12, NR1H3, SUV39H1, GPC1, CYBB, ABCG2, GFI1, RHOA, TLN2, TRPA1, F3, SIX4, EZH1, SST, SNU13, AKT2, MMP2, IGF2BP2, NFE2L2, ACADM, DAP, LIPC, CTCF, TXN, KAT5, CAPN2, NFAT5, PARP1, ACTN1, TCF7L2, NPY, ELAVL1, GSK3B, TEAD1, GAB1, TWIST2, CDKN1C, TPH1, IHH, TCAP, EGF, NID1, ST8SIA6, RASD1, FASLG, ATOH8, TSPO, SOCS3, GSTM3, BAZ1A, CKM, HTR2C, TNNI3K, SPRY1, BMPR1A, SOX7, TNFSF12, DNM2, PIK3CB, CSRP3, MUSK, TAF1, DYSF, RYR1, PPP1R8, CYP1A2, CSNK1D, HDAC9, GDNF, UGDH, PABPN1, NMB, HSD3B2, SFMBT1, VSX2, CHEK2, BAIAP2, LAMB1, ID1, IGF1, GLUL, LMNA, MEF2D, FST, GJB1, NTRK1, HSD3B1, NR1H4, SORT1, PIK3C3
Column: mmc1.xlsx-Figure_2-Name

Genes (8): DICER1, TGFB1, ALKBH1, DDX56, SRSF1, DROSHA, DGCR8, CTNNB1
Column: mmc1.xlsx-Figure_3-Name

Paper: PMC7586098
